Paper: PMC10587524
Source: Rummagene, which extracts columns of genes from supplementary tables. Genes are given as human symbols even where the study used another organism, and not in the table's order.

Column: mmc2.xlsx-Dataset_S1-Unnamed_11
Caption: of MACH-1 and MACH-2 are expressed in the skin of Boana prasina (Table 1; **Data S1**)  Data S1. Annotation of candidate genes involved in the biosynthesis of MACH-1 and MACH-2 and relative abundance in transcripts per million (tpm), related to Figure 2 and Table 1
Genes (16): CPT2, SLC27A3, CPT1A, ALOX5, CPT1B, ACSL4, CPT1C, SLC27A6, PON2, ACOT2, ACSL3, ACSL1, CYP4B1, THEM4, SLC27A4, EPHX2
